Paper: PMC2820825
Gene lists read by software from the paper's tables and supplementary files (Rummagene). Names were converted to human gene symbols, whatever the organism studied; row order is not kept.

Column: v1.xml-Table_3-Symbol
Genes (13): ANKS6, BTNL9, CBLB, CLIC2, CTNND1, ELK3, IFITM1, MICA, PIP4K2A, RAPGEF4, ROCK1, TSPAN2, WWC3
